Paper: PMC6255163
Gene lists read by software from the paper's tables and supplementary files (Rummagene). Names were converted to human gene symbols, whatever the organism studied; row order is not kept.

Column: pnas.1814514115.sd05.xlsx-Sheet1-Unnamed_2
Genes (28): SLC27A2 LRRC32 TTYH2 PLEKHA5 KBTBD6 SPP1 PAX6 MAGEL2 WTAP GNAS SEL1L3 MEST IGF2R FOXP2 ZNF791 COPG2 SNRPN KYAT1 FN1 SLCO1A2 ZNF878 JAG1 CWH43 PHYHD1 NUDT7 ABCA1 MUC4 PIK3C2B
